Paper: PMC4138110
Source: Rummagene, which extracts columns of genes from supplementary tables. Genes are given as human symbols even where the study used another organism, and not in the table's order.

Column: pone.0104452.s001.xls-TableS1-Supplementary_Table_1_Method_comparisons_for_gene-specific_function_prediction_for_non-synonymous_mutations_causing_diabetes
Caption: as controls without including mutations recorded in the HGMD database. Shown by our analysis (**Table S1**)  Method comparisons for gene-specific function prediction for non-synonymous mutations causing diabetes.(XLS)  Click here for additional data file
Genes (7): INS HNF1A KCNJ11 HNF4A HNF1B ABCC8 GCK
